Paper: PMC11743396
Gene lists read by software from the paper's tables and supplementary files (Rummagene). Names were converted to human gene symbols, whatever the organism studied; row order is not kept.

Column: Table1.docx-0-Antibody
Genes (8): CCN3 HES1 RUNX2 HEY1 DLL1 NOTCH1 BMP2 GAPDH

Column: Table5.docx-0-Protein
Genes (8): NOTCH3 NOTCH1 DLL4 CCN3 HES1 DLL3 DLL1 HEY1
